Gene lists read by software from the paper's tables and supplementary files (Rummagene). Names were converted to human gene symbols, whatever the organism studied; row order is not kept.

Genes (45): NAAA, PPARG, NPY, FAAH, GRIN2A, ADH1B, TRPV1, GPR18, CHRNB2, GPR55, BDNF, ARC, GPR119, GRIN2B, PTGS2, MGLL, CREB1, CHRNA3, ADH1C, CHRNA9, CRH, DAGLB, FAAH2, DAGLA, OPRL1, NAPEPLD, ADH4, CHRNA4, CHRNA6, CHRNA5, CNR2, CHRNA7, TRPV4, CNRIP1, PPARA, TRPA1, GRIN1, CHRNB3, CHRNB4, CHRNA2, ALDH2, ABHD4, CHRNA10, OPRD1, OPRK1
Column: v1.xml-Table_1-Unnamed_0

Genes (50): ADRA2C, ADRB3, HTR3B, SLC6A3, GABRA4, HTR6, GABARAP, HTR7, HTR1B, HTR1F, GABRG3, GABRA6, HTR2B, HTR3C, TPH2, HTR1E, TPH1, HTR3D, DRD3, SLC6A2, HTR5A, ADRA2B, HTR3E, MAOA, HTR4, GABRG2, ADRA1D, ADRA2A, HTR1A, GABRA5, DRD1, TH, GABRB2, ADRA1B, HTR2C, DRD2, DRD4, ADRB2, GABRG1, GABRB3, SLC6A4, GABBR2, GABRA2, HTR2A, ADRB1, HTR1D, HTR3A, GABRB1, MAOB, GABBR1
Column: v1.xml-Table_2-Unnamed_0

Paper: PMC3860818
